Paper: PMC12501088 (part 3 of 3)
Gene lists read by software from the paper's tables and supplementary files (Rummagene). Names were converted to human gene symbols, whatever the organism studied; row order is not kept.

Column: 262_2025_4187_MOESM9_ESM.xlsx-Table_S6-Unnamed_0
Genes (1999): AAK1 AAMP AASDHPPT AATF ABCC1 ABHD14A ABHD17A ABI1 ABLIM1 ABTB1 ACADVL ACP5 ACTB ACTG1 ACTN1 ACTN4 ACTR2 ACTR3 ADAM10 ADAM8 ADD3 ADGRE5 ADH5 ADI1 ADRM1 ADSL AFF3 AFTPH AGFG1 AHI1 AHNAK AHR AHSA1 AIP AK2 AKAP13 AKIRIN2 AKNA AKR1A1 AKT1 AKT3 ALDH9A1 ALDOA ALG13 ALKBH7 ALOX5AP ALYREF AMD1 AMZ2 ANAPC11 ANAPC16 ANK3 ANKRD10 ANKRD12 ANKRD37 ANKRD44 ANP32A ANP32E ANTKMT ANXA1 ANXA11 ANXA2 ANXA2R ANXA5 ANXA6 ANXA7 AP1M1 AP2M1 AP2S1 AP3S1 APBA2 APBB1 APBB1IP APEX1 APH1A APMAP APOO AQP3 ARAP2 AREG ARF1 ARF4 ARF5 ARF6 ARGLU1 ARHGAP15 ARHGAP25 ARHGAP45 ARHGAP9 ARHGDIA ARHGEF3 ARHGEF6 ARID1A ARID1B ARID5B ARIH1 ARIH2 ARL4A ARL4C ARL6IP1 ARL6IP5 ARMH1 ARPC1B ARPC2 ARPC3 ARPC4 ARPC5 ARPC5L ARPP19 ARRB2 ARRDC1 ARRDC2 ASAP1 ASB2 ASF1A ASXL1 ATF3 ATF4 ATF6B ATF7IP ATG12 ATG3 ATG4B ATG5 ATM ATOX1 ATP11B ATP1A1 ATP1B3 ATP2B1 ATP2B4 ATP5F1A ATP5F1B ATP5F1C ATP5F1D ATP5F1E ATP5IF1 ATP5MC1 ATP5MC2 ATP5MC3 ATP5ME ATP5MF ATP5MG ATP5MJ ATP5MK ATP5PB ATP5PD ATP5PF ATP6AP1 ATP6V0B ATP6V0D1 ATP6V0E1 ATP6V0E2 ATP6V1F ATP8A1 ATXN1 ATXN7 AUP1 AURKAIP1 AZIN1 B2M B3GAT3 B3GNT2 B4GALT1 BABAM1 BABAM2 BACC1 BACH1 BACH2 BAG3 BANF1 BATF BAX BAZ1B BBLN BCAP31 BCAS3 BCCIP BCL11B BCL2 BCL3 BCL6 BCL7C BECN1 BEX2 BHLHE40 BICDL1 BIRC3 BLOC1S1 BLOC1S2 BNIP3L BOD1L1 BRAF BRD2 BRI3 BRK1 BSG BST2 BTF3L4 BTG1 BTG2 BTG3 BTLA BUB3 BUD31 C11orf98 C12orf57 C14orf119 C18orf32 C1orf162 C9orf72 CAB39 CABIN1 CACYBP CALM1 CALM3 CALR CAMK4 CANX CAP1 CAPN1 CAPN2 CAPN7 CAPNS1 CAPZA1 CAPZA2 CAPZB CARD16 CARHSP1 CASK CASP1 CASP4 CASP8 CAST CBLB CBX3 CCDC107 CCDC12 CCDC121 CCDC124 CCDC167 CCDC28A CCDC50 CCDC6 CCDC66 CCL5 CCM2 CCND2 CCND3 CCNDBP1 CCR6 CCR7 CCS CCT3 CCT5 CCT6A CD2 CD200 CD226 CD247 CD27 CD28 CD3D CD3G CD4 CD40LG CD44 CD48 CD5 CD52 CD53 CD55 CD58 CD6 CD63 CD69 CD7 CD74 CD81 CD82 CD83 CD84 CD96 CD99 CDC123 CDC14A CDC25B CDC42 CDC42EP3 CDIPT CDK17 CDK2AP2 CDK6 CDKN1A CDKN1B CDKN2D CDR2 CDV3 CEBPB CEMIP2 CENPX CEP85L CERK CFAP36 CFL1 CFLAR CHCHD2 CHCHD5 CHD2 CHD4 CHI3L2 CHIC2 CHKB CHMP1B CHMP2A CHMP4A CHMP5 CHMP7 CHST11 CIAO1 CIAO2A CIAO2B CIB1 CIRBP CITED2 CKLF CKS2 CLDND1 CLEC2B CLIC1 CLINT1 CLIP1 CLNS1A CLPP CLTA CLTB CLTC CMC1 CMC2 CMTM3 CMTM6 CMTM7 CMTM8 CNIH1 CNN2 CNOT6L CNPPD1 CNPY2 CNST COA1 COMMD1 COMMD3 COMMD7 COPB2 COPE COPS3 COPS5 COPS6 COPS9 COPZ1 COQ10B CORO1B CORO7 COTL1 COX14 COX16 COX17 COX20 COX5A COX5B COX6A1 COX6B1 COX6C COX7A2 COX7B COX8A COXFA4 CPSF6 CR2 CRBN CRIP1 CRLF3 CRTAP CRTC3 CRY1 CRYBG1 CS CSK CSNK1A1 CSNK2B CSRNP1 CST7 CSTB CTBP1 CTBS CTCF CTDNEP1 CTDSP1 CTLA4 CTSA CTSB CTSC CTSD CTSS CWC15 CXCL13 CXCR4 CXCR5 CYB5B CYB5R3 CYBA CYBC1 CYC1 CYTH1 DAD1 DARS1 DBI DBNL DCAF7 DCK DCP2 DCTN2 DCTN3 DCXR DDB1 DDHD1 DDIT3 DDIT4 DDOST DDRGK1 DDX18 DDX3X DECR1 DEDD2 DEGS1 DEK DENND2D DENND4C DENR DERL1 DERL2 DGKZ DGUOK DHRS7 DNAJA1 DNAJA2 DNAJB1 DNAJB14 DNAJB9 DNAJC1 DNAJC11 DNAJC12 DNAJC15 DNAJC4 DNAJC7 DNAJC8 DNM2 DNPH1 DOCK10 DOCK8 DOK2 DPM3 DPP7 DPYD DR1 DRAP1 DSTN DUSP1 DUSP10 DUSP11 DUSP16 DUSP2 DUSP21 DUSP4 DUSP5 DYNLL1 DYNLRB1 DYNLT1 DYNLT3 E2F4 EAPP ECH1 ECHS1 ECI1 EDF1 EEF1A1 EEF1B2 EEF1G EFHD2 EFR3A EGR1 EHD1 EID1 EIF1 EIF2A EIF2S2 EIF2S3 EIF3A EIF3E EIF3I EIF4A1 EIF4A3 EIF4E EIF4E2 EIF4EBP2 EIF4G1 EIF4G3 EIF5A EIF6 ELAVL1 ELF1 ELMO1 ELOB ELOC ELOVL5 EMB EMC3 EMC4 EMC6 EMC7 EML4 EMP3 ENO1 ENSA EPC1 EPS15 EPSTI1 ERC2 ERCC5 ERF ERGIC3 ERH ERN1 ERP44 ESD ESYT2 ETFA ETFB ETHE1 ETV3 ETV6 EVI2B EVL EWSR1 EXOC4 EXOSC1 EZR FAAH2 FAAP20 FABP5 FAM107B FAM110A FAM174C FAM177A1 FAM204A FAM32A FAM50A FAM53C FAS FBL FBLN7 FBXO32 FBXO34 FBXW5 FCMR FCRL3 FDFT1 FDPS FERMT3 FGFR1OP2 FIBP FIP1L1 FIS1 FKBP11 FKBP1A FKBP3 FKBP5 FKBP8 FLI1 FLII FLNA FLOT1 FLOT2 FLT3LG FMNL1 FOS FOSB FOSL2 FOXN2 FOXN3 FOXO1 FOXP1 FOXP3 FRYL FTH1 FTL FUT8 FYB1 FYN GABARAP GABARAPL2 GADD45A GADD45B GADD45G GADD45GIP1 GALM GAPDH GATA3 GBP2 GBP5 GCHFR GDI1 GDI2 GET3 GFUS GHITM GIMAP1 GIMAP2 GIMAP4 GIMAP5 GIMAP6 GIMAP7 GIT2 GK GLCCI1 GLG1 GLIPR1 GLRX GLRX3 GLRX5 GLUD1 GMFG GNA13 GNAI2 GNAI3 GNAS GNB1 GNB2 GNG2 GNG4 GNG5 GNPTG GOLGA7 GOLGA8B GOLPH3 GPBP1L1 GPHN GPI GPR108 GPR132 GPR171 GPR174 GPR183 GPR65 GPRIN3 GPS1 GPS2 GPX4 GRAP2 GRB2 GRINA GRPEL1 GRSF1 GSTO1 GSTP1 GTF2A2 GTF3A GTF3C6 GUK1 GYPC GZMA GZMK GZMM H1-2 H2AX H2AZ1 H2AZ2 H3-3A H3-3B HADHB HCLS1 HCST HDAC7 HDDC2 HDGF HEBP2 HECA HELZ HERPUD1 HERPUD2 HEXA HIF1A HIGD2A HIKESHI HINT1 HIPK2 HK1 HLA-A HLA-B HLA-C HLA-DPA1 HLA-DPB1 HLA-DRB1 HM13 HMCES HMGA1 HMGB1 HMGB2 HMGN1 HMGN2 HMGN3 HMGN4 HMOX2 HNRNPA3 HNRNPAB HNRNPD HNRNPF HNRNPK HNRNPL HNRNPLL HNRNPR HNRNPUL1 HNRNPUL2 HOOK2 HOXB2 HP1BP3 HPCAL1 HPRT1 HSBP1 HSP90AA1 HSP90AB1 HSPA1A HSPA1B HSPA4 HSPA5 HSPA8 HSPB1 HSPD1 HSPE1 HSPH1 IAH1 ICA1 ICAM2 ICAM3 ICOS ID2 ID3 IDH2 IDH3G IDS IER2 IER5 IFI16 IFI27L2 IFITM1 IFITM2 IFNAR2 IFNGR1 IFT25 IGFBP4 IGFLR1 IKZF1 IKZF2 IKZF3 IL10RA IL16 IL21R IL2RA IL2RB IL2RG IL32 IL6R IL6ST IL7R ILF2 ILK IMMP2L IMPDH2 INO80E INPP4B INTS11 INTS6 IP6K2 IPCEF1 IQGAP1 IRAG2 IRF1 IRF2BP2 IRF4 IRF9 ISCU ISG15 ISG20 IST1 ITGA4 ITGAE ITGAL ITGB1 ITGB2 ITGB3 ITGB7 ITM2A ITM2B ITPA ITPKB ITPR1 IVNS1ABP JAK3 JAML JARID2 JMJD1C JMJD6 JPT1 JTB JUN JUNB JUND KAT6A KAT6B KCMF1 KCNA3 KDELR1 KDELR2 KDM4C KDM5A KDM6B KGD4 KIAA0319L KIF5B KLF12 KLF2 KLF3 KLF6 KLRB1 KLRG1 KMT2C KPNA2 KPNB1 KRAS KRTCAP2 KXD1 LAGE3 LAIR2 LAMP1 LAMTOR1 LAMTOR2 LAMTOR4 LAMTOR5 LAPTM4A LASP1 LAT LBH LCK LCP1 LCP2 LDHA LDHB LDLRAD4 LDLRAP1 LEF1 LEPROTL1 LGALS1 LGALS3 LIMA1 LIME1 LIMS1 LITAF LMAN1 LMAN2 LMNA LPIN2 LPP LPXN LRP10 LRRC8C LRRC8D LRRFIP1 LSM10 LSM2 LSM3 LSM5 LSM7 LSP1 LSR LTB LY6E LY9 LYAR LYPLA1 LYPLA2 LYSMD2 LYST MACROH2A1 MAF MAF1 MAGEH1 MAGOH MAL MAML2 MAN2A1 MAP1LC3B MAP2K2 MAP3K1 MAP3K4 MAP3K5 MAP3K8 MAP4 MAP4K1 MAP4K4 MAPK1 MAPKAPK3 MAPRE2 MARCKSL1 MAT2B MAZ MBD2 MBD5 MCL1 MCRIP1 MCUB MDFIC MDH1 MDH2 MEA1 MEAF6 MED15 MED4 MESD METTL9 MFF MFHAS1 MGAT1 MGAT4A MGAT5 MGST3 MICOS10 MIDN MIEN1 MIER1 MIF MIS18BP1 MKNK2 MLEC MLF2 MLLT3 MMADHC MMP24OS MOB1A MOB3A MOB4 MPC2 MPEG1 MPG MPRIP MPZL3 MRFAP1L1 MRPL10 MRPL14 MRPL18 MRPL3 MRPL33 MRPL34 MRPL38 MRPL4 MRPL41 MRPL43 MRPL51 MRPL52 MRPL57 MRPS15 MRPS18C MRPS24 MRPS31 MRPS34 MRPS6 MRPS7 MSI2 MSL3 MSN MT-ATP8 MT-ND1 MT-ND2 MT1X MT2A MTDH MTFP1 MTHFD2 MTHFS MTPN MVP MXD4 MYADM MYC MYCBP2 MYDGF MYL12A MYL12B MYL6 MYLIP MYO1G MYO5A MZT2A NAA10 NAA38 NAB1 NABP1 NACA NAMPT NAP1L4 NAPA NAXE NBN NBR1 NCF4 NCK1 NCKAP1L NCOA1 NCOA3 NCOA4 NCOA7 NCOR2 NDFIP1 NDUFA1 NDUFA10 NDUFA11 NDUFA12 NDUFA13 NDUFA2 NDUFA3 NDUFA6 NDUFA7 NDUFAB1 NDUFAF3 NDUFAF8 NDUFB1 NDUFB10 NDUFB11 NDUFB2 NDUFB3 NDUFB4 NDUFB5 NDUFB6 NDUFB7 NDUFB8 NDUFB9 NDUFC1 NDUFC2 NDUFS3 NDUFS6 NDUFS7 NDUFS8 NDUFV2 NECAP2 NEDD8 NEDD9 NELL2 NEU1 NF1 NFAT5 NFATC1 NFATC2 NFATC2IP NFKB1 NFKB2 NFKBIA NFKBIZ NFYC NGFR NHERF1 NIBAN1 NICOL1 NIN NINJ1 NME2 NME3 NMRK1 NOL7 NONO NOP10 NOP53 NOSIP NPAT NPEPPS NR3C1 NR4A1 NR4A2 NR4A3 NRBP1 NRDC NSA2 NSD1 NSD3 NSF NT5C NUBP2 NUCB1 NUCB2 NUDC NUDT16 NUDT21 NUDT22 NUDT4 NUDT5 NUFIP2 NUP50 NUP58 NUTF2 NXT1 OAZ1 ODC1 ODF2L OFD1 OGDH OLA1 OPTN ORAI1 ORMDL3 OS9 OSBPL8 OST4 OSTC OSTF1 OTUB1 OTUD5 OXNAD1 P2RX5 P2RY10 P2RY8 P4HB PA2G4 PABPC1 PABPN1 PAG1 PAIP2 PAK2 PARK7 PARP1 PARP11 PARP8 PARVG PASK PAXX PBX4 PBXIP1 PCBP1 PCED1B PCMT1 PCNX2 PDAP1 PDCD1 PDCD10 PDCD4 PDCD5 PDCD6 PDE3B PDE4B PDE4D PDE4DIP PDE7A PDIA3 PDIA4 PDIA6 PEBP1 PEF1 PELI1 PER1 PET100 PFDN2 PFDN4 PFKFB3 PFKL PFN1 PGAM1 PGLS PHACTR2 PHB1 PHB2 PHF20 PHF5A PHLDA1 PHPT1 PHTF2 PHYKPL PICALM PIGQ PIH1D1 PIK3CD PIK3R1 PIM1 PIM2 PIM3 PIN1 PIP4K2A PITPNC1 PKM PLAAT4 PLAC8 PLCB1 PLCG1 PLCL1 PLCL2 PLEKHJ1 PLIN2 PLK3 PLP2 PMAIP1 PMF1 PML PMVK PNKD PNP PNPLA2 PNRC2 POLD4 POLR2A POLR2E POLR2F POLR2G POLR2I POLR2J POLR2K POLR3GL POMP POP5 PPCS PPDPF PPIA PPIB PPM1G PPM1M PPP1CA PPP1CB PPP1CC PPP1R12A PPP1R15A PPP1R15B PPP1R16B PPP1R18 PPP1R35 PPP1R7 PPP2CA PPP2R1A PPP2R2A PPP2R5C PPP4C PPP4R2 PPP6C PPP6R1 PRDM1 PRDM11 PRDM2 PRDX1 PRDX2 PRDX3 PRDX5 PRDX6 PRELID1 PREX1 PRKACB PRKAR1A PRKCA PRKCH PRKCSH PRMT1 PRMT2 PRMT9 PRNP PRPF38B PRR13 PRRC2A PRRC2B PSAP PSMA2 PSMA3 PSMA4 PSMA5 PSMA6 PSMA7 PSMB1 PSMB10 PSMB11 PSMB2 PSMB3 PSMB4 PSMB6 PSMB7 PSMB8 PSMB9 PSMC2 PSMC3 PSMC4 PSMC5 PSMC6 PSMD11 PSMD13 PSMD14 PSMD2 PSMD4 PSMD6 PSMD7 PSMD8 PSMD9 PSME1 PSME2 PSMF1 PSMG2 PSTPIP1 PTDSS1 PTEN PTGER2 PTGER4 PTGES3 PTK2 PTK2B PTMA PTP4A2 PTPN11 PTPN13 PTPN2 PTPN22 PTPN7 PTPRC PTPRCAP PTPRJ PTTG1 PUF60 PYHIN1 R3HDM2 R3HDM4 RAB10 RAB11B RAB11FIP1 RAB14 RAB18 RAB1B RAB27A RAB2A RAB37 RAB3GAP1 RAB5B RAB5C RAB5IF RAB8A RAB8B RAB9A RABAC1 RABGAP1L RABGEF1 RAC1 RAC2 RAD21 RAD23B RALBP1 RALGAPA1 RALGDS RALY RAN RANBP1 RANBP2 RAP1A RAP1GDS1 RAPGEF1 RAPGEF6 RASA2 RASA3 RASAL3 RASGRP2 RASSF5 RASSF7 RBBP4 RBBP7 RBCK1 RBL2 RBM17 RBM38 RBM42 RBMS1 RBPJ RBX1 RC3H1 RCN2 RCSD1 REEP5 REL RELB RER1 RESF1 REST RETREG1 REXO2 RFTN1 RGCC RGS1 RGS10 RGS14 RGS19 RGS2 RGS21 RGS22 RHBDD2 RHEB RHOA RHOB RHOC RHOG RIC1 RILPL2 RIOK3 RIPOR2 RNASEH2B RNASEK RNASET2 RNF114 RNF115 RNF125 RNF138 RNF139 RNF145 RNF166 RNF167 RNF181 RNF187 RNF19A RNF216 RNF5 RNF7 RNPEPL1 RNPS1 RO60 ROCK1 ROMO1 RORA RPA2 RPA3 RPIA RPL10 RPL10A RPL11 RPL13 RPL13A RPL14 RPL18 RPL18A RPL19 RPL21 RPL22 RPL22L1 RPL23A RPL27 RPL27A RPL29 RPL3 RPL30 RPL31 RPL32 RPL34 RPL35A RPL36A RPL37 RPL38 RPL39 RPL4 RPL5 RPL7 RPL9 RPLP0 RPLP2 RPN1 RPN2 RPS10 RPS10-NUDT3 RPS12 RPS13 RPS14 RPS15A RPS16 RPS18 RPS19BP1 RPS2 RPS20 RPS21 RPS23 RPS25 RPS26 RPS27 RPS27A RPS27L RPS28 RPS3 RPS3A RPS4X RPS5 RPS6 RPS6KA3 RPS8 RPS9 RPSA RRP7A RSBN1 RTF1 RTF2 RTKN2 RTRAF RUNX1 RUNX2 RUNX3 RWDD1 S100A10 S100A11 S100A4 S100A6 S1PR1 S1PR4 SAE1 SAMHD1 SAMSN1 SAP30BP SARAF SARDH SARNP SASH3 SAT1 SATB1 SCAMP2 SCAND1 SCML1 SCML4 SCP2 SDF2L1 SDF4 SDHAF2 SDHC SDHD SEC11A SEC11C SEC13 SEC61B SEC61G SECISBP2 SECISBP2L SEL1L3 SELENOF SELENOK SELENOT SELENOW SELL SELPLG SEM1 SEMA4D SENP7 SEPTIN2 SEPTIN6 SEPTIN7 SEPTIN9 SERBP1 SERF2 SERINC5 SERPINB1 SERPINB9 SERTAD1 SERTAD2 SESN1 SESN3 SET SETD2 SF1 SF3B2 SF3B3 SF3B4 SF3B5 SF3B6 SFT2D1 SFXN1 SGK1 SGMS1 SH2D1A SH2D2A SH3BGRL SH3BGRL3 SH3BP1 SH3GLB1 SH3KBP1 SH3YL1 SHARPIN SHISA5 SHKBP1 SHMT2 SIAH2 SIK3 SINHCAF SIPA1L1 SIRPG SIRT7 SIT1 SKAP1 SKIL SKP1 SLA SLAMF1 SLAMF6 SLBP SLC25A38 SLC25A39 SLC25A46 SLC25A5 SLC25A6 SLC2A3 SLC3A2 SLC44A2 SLC4A7 SLC75A1 SLC9A9 SLFN5 SLIRP SLTM SMAP1 SMAP2 SMARCC1 SMARCC2 SMARCE1 SMC3 SMC4 SMC5 SMCHD1 SMCO4 SMDT1 SMNDC1 SMS SNAP23 SND1 SNF8 SNRK SNRPB SNRPB2 SNRPC SNRPD1 SNRPD3 SNRPE SNRPG SNTB2 SNX17 SNX5 SNX6 SNX9 SOCS1 SOCS3 SOD1 SOD2 SORL1 SP100 SP140 SPATA13 SPCS1 SPCS2 SPCS3 SPN SPOCK2 SPTBN1 SQOR SQSTM1 SRA1 SREBF2 SRGN SRI SRM SRP14 SRP19 SRP9 SRSF3 SRSF7 SRSF8 SRSF9 SS18 SS18L2 SSBP4 SSH2 SSNA1 SSR1 SSR3 ST3GAL1 ST6GAL1 ST8SIA1 STAM STARD3 STARD7 STAT1 STAT4 STAU1 STING1 STIP1 STK17A STK24 STK38 STK39 STMP1 STN1 STOM STOML2 STT3B STUB1 STXBP2 SUB1 SUCLG1 SUCLG2 SUMO1 SUMO2 SUN2 SUPT16H SUPT3H SUPT4H1 SURF1 SURF4 SUZ12 SYF2 SYNCRIP SYNE1 SYNE2 SYNGR2 SYPL1 SYTL1 SYTL3 SZRD1 TAB2 TADA3 TAF10 TAF7 TAGAP TAGLN2 TALDO1 TANK TAP1 TAP2 TAX1BP1 TBC1D2B TBC1D4 TBCA TBCB TBL1XR1 TBXAS1 TC2N TCEA1 TCF12 TCF7 TCIRG1 TDG TENT5C TERF2IP TESPA1 TGFB1 TGFBR2 TGOLN2 TGS1 THADA THEMIS THOC7 THRAP3 TIA1 TIAM1 TIGIT TIMP1 TIPARP TIPRL TLE4 TLK1 TLN1 TM9SF2 TMA7 TMBIM1 TMBIM4 TMBIM6 TMC8 TMCO1 TMED10 TMED2 TMED5 TMED9 TMEM109 TMEM123 TMEM131L TMEM134 TMEM14C TMEM160 TMEM165 TMEM167A TMEM179B TMEM219 TMEM230 TMEM243 TMEM248 TMEM256 TMEM258 TMEM50A TMEM59 TMEM9B TMPO TMSB4X TMUB1 TMX4 TNF TNFAIP3 TNFAIP8 TNFRSF14 TNFRSF18 TNFRSF1B TNFRSF25 TNFRSF4 TNFSF12 TNFSF8 TNIP1 TNKS TNKS2 TNRC6B TOB1 TOM1 TOMM5 TOMM7 TOX TOX2 TOX4 TP53I13 TP53INP1 TPI1 TPM3 TPM4 TPP1 TPR TPST2 TPT1 TRABD2A TRADD TRAF1 TRAF3 TRAF5 TRAM1 TRAPPC1 TRAPPC10 TRAPPC11 TRAPPC2L TRAPPC3 TRAPPC5 TRAT1 TRERF1 TRIB2 TRIM22 TRIM8 TRIP12 TRIR TRMT112 TRPS1 TSC22D3 TSC22D4 TSEN54 TSHZ2 TSLIG1 TSPAN14 TSPAN5 TSPO TSR3 TSTD1 TTC3 TTC39C TUBA1A TUBA1B TUBA1C TUBA4A TUBB TUBB2A TUBB4B TUFM TUT4 TUT7 TWF2 TXK TXN TXN2 TXNDC12 TXNIP TXNL1 TXNL4A UBA1 UBAC2 UBALD2 UBB UBC UBE2A UBE2B UBE2D2 UBE2E3 UBE2G1 UBE2H UBE2I UBE2K UBE2L3 UBE2L6 UBE2M UBE2N UBE2R2 UBE2S UBE2V1 UBL5 UBL7 UBLCP1 UBR5 UBTF UBXN4 UCP2 UFC1 UFD1 UGCG UGP2 UPF3A UPP1 UQCR10 UQCR11 UQCRC1 UQCRC2 UQCRFS1 UQCRH UQCRQ URM1 USO1 USP15 USP3 USP36 USP4 USP48 UTRN UXT VAMP5 VAMP8 VASP VAV3 VBP1 VCP VDAC1 VIM VMP1 VOPP1 VPS13C VPS26A VPS28 VPS29 VPS37B VPS4B VSIR WAPL WAS WASHC1 WBP1 WDR1 WDR11 WDR83OS WIPF1 WNK1 WSB1 XBP1 XRN2 XXYLT1 YIPF3 YPEL3 YPEL5 YTHDC2 YTHDF2 YWHAB YWHAE YWHAH YWHAQ YY1 ZAP70 ZBTB10 ZBTB20 ZBTB38 ZC3H12A ZC3H12D ZC3H7A ZC3HAV1 ZFAND2A ZFAND5 ZFAND6 ZFP36 ZFP36L1 ZFP36L2 ZMAT2 ZMYM5 ZNF10 ZNF217 ZNF292 ZNF410 ZNF428 ZNF524 ZNF644 ZNF655 ZNF706 ZNF831 ZNFX1 ZNHIT1 ZNRF1 ZNRF2 ZSWIM6

Column: 262_2025_4187_MOESM9_ESM.xlsx-Table_S6-gene
Genes (1974): AAK1 AAMP AASDHPPT AATF ABCC1 ABHD14A ABHD17A ABI1 ABLIM1 ABTB1 ACADVL ACP5 ACTB ACTG1 ACTN1 ACTN4 ACTR2 ACTR3 ADAM10 ADAM8 ADD3 ADGRE5 ADH5 ADI1 ADRM1 ADSL AFF3 AFTPH AGFG1 AHI1 AHNAK AHR AHSA1 AIP AK2 AKAP13 AKIRIN2 AKNA AKR1A1 AKT1 AKT3 ALDH9A1 ALDOA ALG13 ALKBH7 ALOX5AP ALYREF AMD1 AMZ2 ANAPC11 ANAPC16 ANK3 ANKRD10 ANKRD12 ANKRD37 ANKRD44 ANP32A ANP32E ANTKMT ANXA1 ANXA11 ANXA2 ANXA2R ANXA5 ANXA6 ANXA7 AP1M1 AP2M1 AP2S1 AP3S1 APBA2 APBB1 APBB1IP APEX1 APH1A APMAP APOO AQP3 ARAP2 AREG ARF1 ARF4 ARF5 ARF6 ARGLU1 ARHGAP15 ARHGAP25 ARHGAP45 ARHGAP9 ARHGDIA ARHGEF3 ARHGEF6 ARID1A ARID1B ARID5B ARIH1 ARIH2 ARL4A ARL4C ARL6IP1 ARL6IP5 ARMH1 ARPC1B ARPC2 ARPC3 ARPC4 ARPC5 ARPC5L ARPP19 ARRB2 ARRDC1 ARRDC2 ASAP1 ASB2 ASF1A ASXL1 ATF3 ATF4 ATF6B ATF7IP ATG12 ATG3 ATG4B ATG5 ATM ATOX1 ATP11B ATP1A1 ATP1B3 ATP2B1 ATP2B4 ATP5F1A ATP5F1B ATP5F1C ATP5F1D ATP5F1E ATP5IF1 ATP5MC1 ATP5MC2 ATP5MC3 ATP5ME ATP5MF ATP5MG ATP5MJ ATP5MK ATP5PB ATP5PD ATP5PF ATP6AP1 ATP6V0B ATP6V0D1 ATP6V0E1 ATP6V0E2 ATP6V1F ATP8A1 ATXN1 ATXN7 AUP1 AURKAIP1 AZIN1 B2M B3GAT3 B3GNT2 B4GALT1 BABAM1 BABAM2 BACC1 BACH1 BACH2 BAG3 BANF1 BATF BAX BAZ1B BBLN BCAP31 BCAS3 BCCIP BCL11B BCL2 BCL3 BCL6 BCL7C BECN1 BEX2 BHLHE40 BICDL1 BIRC3 BLOC1S1 BLOC1S2 BNIP3L BOD1L1 BRAF BRD2 BRI3 BRK1 BSG BST2 BTF3L4 BTG1 BTG2 BTG3 BTLA BUB3 BUD31 C11orf98 C12orf57 C14orf119 C18orf32 C1orf162 C9orf72 CAB39 CABIN1 CACYBP CALM1 CALM3 CALR CAMK4 CANX CAP1 CAPN1 CAPN2 CAPN7 CAPNS1 CAPZA1 CAPZA2 CAPZB CARD16 CARHSP1 CASK CASP1 CASP4 CASP8 CAST CBLB CBX3 CCDC107 CCDC12 CCDC124 CCDC167 CCDC28A CCDC50 CCDC6 CCDC66 CCL5 CCM2 CCND2 CCND3 CCNDBP1 CCR6 CCR7 CCS CCT3 CCT5 CCT6A CD2 CD200 CD226 CD247 CD27 CD28 CD3D CD3G CD4 CD40LG CD44 CD48 CD5 CD52 CD53 CD55 CD58 CD6 CD63 CD69 CD7 CD74 CD81 CD82 CD83 CD84 CD96 CD99 CDC123 CDC14A CDC25B CDC42 CDC42EP3 CDIPT CDK17 CDK2AP2 CDK6 CDKN1A CDKN1B CDKN2D CDR2 CDV3 CEBPB CEMIP2 CENPX CEP85L CERK CFAP36 CFL1 CFLAR CHCHD2 CHCHD5 CHD2 CHD4 CHI3L2 CHIC2 CHKB CHMP1B CHMP2A CHMP4A CHMP5 CHMP7 CHST11 CIAO1 CIAO2A CIAO2B CIB1 CIRBP CITED2 CKLF CKS2 CLDND1 CLEC2B CLIC1 CLINT1 CLIP1 CLNS1A CLPP CLTA CLTB CLTC CMC1 CMC2 CMTM3 CMTM6 CMTM7 CMTM8 CNIH1 CNN2 CNOT6L CNPPD1 CNPY2 CNST COA1 COMMD1 COMMD3 COMMD7 COPB2 COPE COPS3 COPS5 COPS6 COPS9 COPZ1 COQ10B CORO1B CORO7 COTL1 COX14 COX16 COX17 COX20 COX5A COX5B COX6A1 COX6B1 COX6C COX7A2 COX7B COX8A COXFA4 CPSF6 CRBN CRIP1 CRLF3 CRTAP CRTC3 CRY1 CRYBG1 CS CSK CSNK1A1 CSNK2B CSRNP1 CST7 CSTB CTBP1 CTBS CTCF CTDNEP1 CTDSP1 CTLA4 CTSA CTSB CTSC CTSD CTSS CWC15 CXCL13 CXCR4 CXCR5 CYB5B CYB5R3 CYBA CYBC1 CYC1 CYTH1 DAD1 DARS1 DBI DBNL DCAF7 DCK DCP2 DCTN2 DCTN3 DCXR DDB1 DDHD1 DDIT3 DDIT4 DDOST DDRGK1 DDX18 DDX3X DECR1 DEDD2 DEGS1 DEK DENND2D DENND4C DENR DERL1 DERL2 DGKZ DGUOK DHRS7 DNAJA1 DNAJA2 DNAJB1 DNAJB14 DNAJB9 DNAJC1 DNAJC15 DNAJC4 DNAJC7 DNAJC8 DNM2 DNPH1 DOCK10 DOCK8 DOK2 DPM3 DPP7 DPYD DR1 DRAP1 DSTN DUSP1 DUSP10 DUSP16 DUSP2 DUSP4 DUSP5 DYNLL1 DYNLRB1 DYNLT1 DYNLT3 E2F4 EAPP ECH1 ECHS1 ECI1 EDF1 EEF1A1 EEF1B2 EEF1G EFHD2 EFR3A EGR1 EHD1 EID1 EIF1 EIF2A EIF2S2 EIF2S3 EIF3A EIF3E EIF3I EIF4A1 EIF4A3 EIF4E EIF4E2 EIF4EBP2 EIF4G1 EIF4G3 EIF5A EIF6 ELAVL1 ELF1 ELMO1 ELOB ELOC ELOVL5 EMB EMC3 EMC4 EMC6 EMC7 EML4 EMP3 ENO1 ENSA EPC1 EPS15 EPSTI1 ERCC5 ERF ERGIC3 ERH ERN1 ERP44 ESD ESYT2 ETFA ETFB ETHE1 ETV3 ETV6 EVI2B EVL EWSR1 EXOC4 EXOSC1 EZR FAAH2 FAAP20 FABP5 FAM107B FAM110A FAM174C FAM177A1 FAM204A FAM32A FAM50A FAM53C FAS FBL FBLN7 FBXO32 FBXO34 FBXW5 FCMR FCRL3 FDFT1 FDPS FERMT3 FGFR1OP2 FIBP FIP1L1 FIS1 FKBP11 FKBP1A FKBP3 FKBP5 FKBP8 FLI1 FLII FLNA FLOT1 FLOT2 FLT3LG FMNL1 FOS FOSB FOSL2 FOXN2 FOXN3 FOXO1 FOXP1 FOXP3 FRYL FTH1 FTL FUT8 FYB1 FYN GABARAP GABARAPL2 GADD45A GADD45B GADD45G GADD45GIP1 GALM GAPDH GATA3 GBP2 GBP5 GCHFR GDI1 GDI2 GET3 GFUS GHITM GIMAP1 GIMAP2 GIMAP4 GIMAP5 GIMAP6 GIMAP7 GIT2 GK GLCCI1 GLG1 GLIPR1 GLRX GLRX3 GLRX5 GLUD1 GMFG GNA13 GNAI2 GNAI3 GNAS GNB1 GNB2 GNG2 GNG4 GNG5 GNPTG GOLGA7 GOLGA8B GOLPH3 GPBP1L1 GPHN GPI GPR108 GPR132 GPR171 GPR174 GPR183 GPR65 GPRIN3 GPS1 GPS2 GPX4 GRAP2 GRB2 GRINA GRPEL1 GRSF1 GSTO1 GSTP1 GTF2A2 GTF3A GTF3C6 GUK1 GYPC GZMA GZMK GZMM H1-2 H2AX H2AZ1 H2AZ2 H3-3A H3-3B HADHB HCLS1 HCST HDAC7 HDDC2 HDGF HEBP2 HECA HELZ HERPUD1 HERPUD2 HEXA HIF1A HIGD2A HIKESHI HINT1 HIPK2 HK1 HLA-A HLA-B HLA-C HLA-DPA1 HLA-DPB1 HLA-DRB1 HM13 HMCES HMGA1 HMGB1 HMGB2 HMGN1 HMGN2 HMGN3 HMGN4 HMOX2 HNRNPA3 HNRNPAB HNRNPD HNRNPF HNRNPK HNRNPL HNRNPLL HNRNPR HNRNPUL1 HNRNPUL2 HOOK2 HOXB2 HP1BP3 HPCAL1 HPRT1 HSBP1 HSP90AA1 HSP90AB1 HSPA1A HSPA1B HSPA4 HSPA5 HSPA8 HSPB1 HSPD1 HSPE1 HSPH1 IAH1 ICA1 ICAM2 ICAM3 ICOS ID2 ID3 IDH2 IDH3G IDS IER2 IER5 IFI16 IFI27L2 IFITM1 IFITM2 IFNAR2 IFNGR1 IFT25 IGFBP4 IGFLR1 IKZF1 IKZF2 IKZF3 IL10RA IL16 IL21R IL2RA IL2RB IL2RG IL32 IL6R IL6ST IL7R ILF2 ILK IMMP2L IMPDH2 INO80E INPP4B INTS11 INTS6 IP6K2 IPCEF1 IQGAP1 IRAG2 IRF1 IRF2BP2 IRF4 IRF9 ISCU ISG15 ISG20 IST1 ITGA4 ITGAE ITGAL ITGB1 ITGB2 ITGB7 ITM2A ITM2B ITPA ITPKB ITPR1 IVNS1ABP JAK3 JAML JARID2 JMJD1C JMJD6 JPT1 JTB JUN JUNB JUND KAT6A KAT6B KCMF1 KCNA3 KDELR1 KDELR2 KDM4C KDM5A KDM6B KGD4 KIAA0319L KIF5B KLF12 KLF2 KLF3 KLF6 KLRB1 KLRG1 KMT2C KPNA2 KPNB1 KRAS KRTCAP2 KXD1 LAGE3 LAIR2 LAMP1 LAMTOR1 LAMTOR2 LAMTOR4 LAMTOR5 LAPTM4A LASP1 LAT LBH LCK LCP1 LCP2 LDHA LDHB LDLRAD4 LDLRAP1 LEF1 LEPROTL1 LGALS1 LGALS3 LIMA1 LIME1 LIMS1 LITAF LMAN1 LMAN2 LMNA LPIN2 LPP LPXN LRP10 LRRC8C LRRC8D LRRFIP1 LSM10 LSM2 LSM3 LSM5 LSM7 LSP1 LSR LTB LY6E LY9 LYAR LYPLA1 LYPLA2 LYSMD2 LYST MACROH2A1 MAF MAF1 MAGEH1 MAGOH MAL MAML2 MAN2A1 MAP1LC3B MAP2K2 MAP3K1 MAP3K4 MAP3K5 MAP3K8 MAP4 MAP4K1 MAP4K4 MAPK1 MAPKAPK3 MAPRE2 MARCKSL1 MAT2B MAZ MBD2 MBD5 MCL1 MCRIP1 MCUB MDFIC MDH1 MDH2 MEA1 MEAF6 MED15 MED4 MESD METTL9 MFF MFHAS1 MGAT1 MGAT4A MGAT5 MGST3 MICOS10 MIDN MIEN1 MIER1 MIF MIS18BP1 MKNK2 MLEC MLF2 MLLT3 MMADHC MMP24OS MOB1A MOB3A MOB4 MPC2 MPG MPRIP MPZL3 MRFAP1L1 MRPL10 MRPL14 MRPL18 MRPL3 MRPL33 MRPL34 MRPL38 MRPL4 MRPL41 MRPL43 MRPL51 MRPL52 MRPL57 MRPS15 MRPS18C MRPS24 MRPS31 MRPS34 MRPS6 MRPS7 MSI2 MSL3 MSN MT-ATP8 MT-ND1 MT-ND2 MT1X MT2A MTDH MTFP1 MTHFD2 MTHFS MTPN MVP MXD4 MYADM MYC MYCBP2 MYDGF MYL12A MYL12B MYL6 MYLIP MYO1G MYO5A MZT2A NAA10 NAA38 NAB1 NABP1 NACA NAMPT NAP1L4 NAPA NAXE NBN NBR1 NCF4 NCK1 NCKAP1L NCOA1 NCOA3 NCOA4 NCOA7 NCOR2 NDFIP1 NDUFA1 NDUFA10 NDUFA11 NDUFA13 NDUFA2 NDUFA3 NDUFA6 NDUFA7 NDUFAB1 NDUFAF3 NDUFAF8 NDUFB1 NDUFB10 NDUFB11 NDUFB2 NDUFB3 NDUFB4 NDUFB5 NDUFB6 NDUFB7 NDUFB8 NDUFB9 NDUFC1 NDUFC2 NDUFS3 NDUFS6 NDUFS7 NDUFS8 NDUFV2 NECAP2 NEDD8 NEDD9 NELL2 NEU1 NF1 NFAT5 NFATC1 NFATC2 NFATC2IP NFKB1 NFKB2 NFKBIA NFKBIZ NFYC NHERF1 NIBAN1 NICOL1 NIN NME2 NME3 NMRK1 NOL7 NONO NOP10 NOP53 NOSIP NPAT NPEPPS NR3C1 NR4A1 NR4A2 NR4A3 NRBP1 NRDC NSA2 NSD1 NSD3 NSF NT5C NUBP2 NUCB1 NUCB2 NUDC NUDT16 NUDT21 NUDT22 NUDT4 NUDT5 NUFIP2 NUP50 NUP58 NUTF2 NXT1 OAZ1 ODC1 ODF2L OFD1 OGDH OLA1 OPTN ORAI1 ORMDL3 OS9 OSBPL8 OST4 OSTC OSTF1 OTUB1 OTUD5 OXNAD1 P2RX5 P2RY10 P2RY8 P4HB PA2G4 PABPC1 PABPN1 PAG1 PAIP2 PAK2 PARK7 PARP1 PARP8 PARVG PASK PAXX PBX4 PBXIP1 PCBP1 PCED1B PCMT1 PCNX2 PDAP1 PDCD1 PDCD10 PDCD4 PDCD5 PDCD6 PDE3B PDE4B PDE4D PDE4DIP PDE7A PDIA3 PDIA4 PDIA6 PEBP1 PEF1 PELI1 PER1 PET100 PFDN2 PFDN4 PFKFB3 PFKL PFN1 PGAM1 PGLS PHACTR2 PHB1 PHB2 PHF20 PHF5A PHLDA1 PHPT1 PHTF2 PHYKPL PICALM PIH1D1 PIK3CD PIK3R1 PIM1 PIM2 PIM3 PIN1 PIP4K2A PITPNC1 PKM PLAAT4 PLAC8 PLCB1 PLCG1 PLCL1 PLCL2 PLEKHJ1 PLIN2 PLK3 PLP2 PMAIP1 PMF1 PML PMVK PNKD PNP PNPLA2 PNRC2 POLD4 POLR2A POLR2E POLR2F POLR2G POLR2I POLR2J POLR2K POLR3GL POMP POP5 PPCS PPDPF PPIA PPIB PPM1G PPM1M PPP1CA PPP1CB PPP1CC PPP1R12A PPP1R15A PPP1R15B PPP1R16B PPP1R18 PPP1R35 PPP1R7 PPP2CA PPP2R1A PPP2R2A PPP2R5C PPP4C PPP4R2 PPP6C PPP6R1 PRDM1 PRDM2 PRDX1 PRDX2 PRDX3 PRDX5 PRDX6 PRELID1 PREX1 PRKACB PRKAR1A PRKCA PRKCH PRKCSH PRMT1 PRMT2 PRMT9 PRNP PRPF38B PRR13 PRRC2A PRRC2B PSAP PSMA2 PSMA3 PSMA4 PSMA5 PSMA6 PSMA7 PSMB1 PSMB10 PSMB2 PSMB3 PSMB4 PSMB6 PSMB7 PSMB8 PSMB9 PSMC2 PSMC3 PSMC4 PSMC5 PSMC6 PSMD11 PSMD13 PSMD2 PSMD4 PSMD6 PSMD7 PSMD8 PSMD9 PSME1 PSME2 PSMF1 PSMG2 PSTPIP1 PTDSS1 PTEN PTGER2 PTGER4 PTGES3 PTK2B PTMA PTP4A2 PTPN11 PTPN13 PTPN2 PTPN22 PTPN7 PTPRC PTPRCAP PTPRJ PTTG1 PUF60 PYHIN1 R3HDM2 R3HDM4 RAB10 RAB11B RAB11FIP1 RAB14 RAB18 RAB1B RAB27A RAB2A RAB37 RAB3GAP1 RAB5B RAB5C RAB5IF RAB8A RAB8B RAB9A RABAC1 RABGAP1L RABGEF1 RAC1 RAC2 RAD21 RAD23B RALBP1 RALGAPA1 RALGDS RALY RAN RANBP1 RANBP2 RAP1A RAP1GDS1 RAPGEF1 RAPGEF6 RASA2 RASA3 RASAL3 RASGRP2 RASSF5 RASSF7 RBBP4 RBBP7 RBCK1 RBL2 RBM17 RBM38 RBM42 RBMS1 RBPJ RBX1 RC3H1 RCN2 RCSD1 REEP5 REL RELB RER1 RESF1 REST RETREG1 REXO2 RFTN1 RGCC RGS1 RGS10 RGS14 RGS19 RGS2 RHBDD2 RHEB RHOA RHOB RHOC RHOG RIC1 RILPL2 RIOK3 RIPOR2 RNASEH2B RNASEK RNASET2 RNF114 RNF115 RNF125 RNF138 RNF139 RNF145 RNF166 RNF167 RNF181 RNF187 RNF19A RNF216 RNF5 RNF7 RNPEPL1 RNPS1 RO60 ROCK1 ROMO1 RORA RPA2 RPA3 RPIA RPL10 RPL10A RPL11 RPL13 RPL13A RPL14 RPL18 RPL18A RPL19 RPL21 RPL22 RPL22L1 RPL23A RPL27 RPL27A RPL29 RPL3 RPL30 RPL31 RPL32 RPL34 RPL35A RPL36A RPL37 RPL38 RPL39 RPL4 RPL5 RPL7 RPL9 RPLP0 RPLP2 RPN1 RPN2 RPS10 RPS10-NUDT3 RPS12 RPS13 RPS14 RPS15A RPS16 RPS18 RPS19BP1 RPS2 RPS20 RPS21 RPS23 RPS25 RPS26 RPS27 RPS27A RPS27L RPS28 RPS3 RPS3A RPS4X RPS5 RPS6 RPS6KA3 RPS8 RPS9 RPSA RRP7A RSBN1 RTF1 RTF2 RTKN2 RTRAF RUNX1 RUNX2 RUNX3 RWDD1 S100A10 S100A11 S100A4 S100A6 S1PR1 S1PR4 SAE1 SAMHD1 SAMSN1 SAP30BP SARAF SARDH SARNP SASH3 SAT1 SATB1 SCAMP2 SCAND1 SCML1 SCML4 SCP2 SDF2L1 SDF4 SDHAF2 SDHC SDHD SEC11A SEC11C SEC13 SEC61B SEC61G SECISBP2 SECISBP2L SEL1L3 SELENOF SELENOK SELENOT SELENOW SELL SELPLG SEM1 SEMA4D SENP7 SEPTIN2 SEPTIN6 SEPTIN7 SEPTIN9 SERBP1 SERF2 SERINC5 SERPINB1 SERPINB9 SERTAD1 SERTAD2 SESN1 SESN3 SET SETD2 SF1 SF3B2 SF3B3 SF3B4 SF3B5 SF3B6 SFT2D1 SFXN1 SGK1 SH2D1A SH2D2A SH3BGRL SH3BGRL3 SH3BP1 SH3GLB1 SH3KBP1 SH3YL1 SHARPIN SHISA5 SHKBP1 SHMT2 SIAH2 SIK3 SINHCAF SIPA1L1 SIRPG SIRT7 SIT1 SKAP1 SKIL SKP1 SLA SLAMF1 SLAMF6 SLBP SLC25A38 SLC25A39 SLC25A46 SLC25A5 SLC25A6 SLC2A3 SLC3A2 SLC44A2 SLC4A7 SLC75A1 SLC9A9 SLFN5 SLIRP SLTM SMAP1 SMAP2 SMARCC1 SMARCC2 SMARCE1 SMC3 SMC4 SMC5 SMCHD1 SMCO4 SMDT1 SMNDC1 SMS SNAP23 SND1 SNF8 SNRK SNRPB SNRPB2 SNRPC SNRPD1 SNRPD3 SNRPE SNRPG SNTB2 SNX17 SNX5 SNX6 SNX9 SOCS1 SOCS3 SOD1 SOD2 SORL1 SP100 SP140 SPATA13 SPCS1 SPCS2 SPCS3 SPN SPOCK2 SPTBN1 SQOR SQSTM1 SRA1 SREBF2 SRGN SRI SRM SRP14 SRP19 SRP9 SRSF3 SRSF7 SRSF8 SRSF9 SS18 SS18L2 SSBP4 SSH2 SSNA1 SSR1 SSR3 ST3GAL1 ST6GAL1 ST8SIA1 STAM STARD3 STARD7 STAT1 STAT4 STAU1 STING1 STIP1 STK17A STK24 STK38 STK39 STMP1 STN1 STOM STOML2 STT3B STUB1 STXBP2 SUB1 SUCLG1 SUCLG2 SUMO1 SUMO2 SUN2 SUPT16H SUPT3H SUPT4H1 SURF1 SURF4 SUZ12 SYF2 SYNCRIP SYNE1 SYNE2 SYNGR2 SYPL1 SYTL1 SYTL3 SZRD1 TAB2 TADA3 TAF10 TAF7 TAGAP TAGLN2 TALDO1 TANK TAP1 TAP2 TAX1BP1 TBC1D2B TBC1D4 TBCA TBCB TBL1XR1 TBXAS1 TC2N TCEA1 TCF12 TCF7 TCIRG1 TDG TENT5C TERF2IP TESPA1 TGFB1 TGFBR2 TGOLN2 TGS1 THADA THEMIS THOC7 THRAP3 TIA1 TIAM1 TIGIT TIMP1 TIPARP TIPRL TLE4 TLK1 TLN1 TM9SF2 TMA7 TMBIM1 TMBIM4 TMBIM6 TMC8 TMCO1 TMED10 TMED2 TMED5 TMED9 TMEM109 TMEM123 TMEM131L TMEM134 TMEM14C TMEM160 TMEM165 TMEM167A TMEM179B TMEM219 TMEM230 TMEM243 TMEM248 TMEM256 TMEM258 TMEM50A TMEM59 TMEM9B TMPO TMSB4X TMUB1 TMX4 TNF TNFAIP3 TNFAIP8 TNFRSF14 TNFRSF18 TNFRSF1B TNFRSF25 TNFRSF4 TNFSF12 TNFSF8 TNIP1 TNRC6B TOB1 TOM1 TOMM5 TOMM7 TOX TOX2 TOX4 TP53I13 TP53INP1 TPI1 TPM3 TPM4 TPP1 TPR TPST2 TPT1 TRABD2A TRADD TRAF1 TRAF3 TRAF5 TRAM1 TRAPPC1 TRAPPC10 TRAPPC2L TRAPPC3 TRAPPC5 TRAT1 TRERF1 TRIB2 TRIM22 TRIM8 TRIP12 TRIR TRMT112 TRPS1 TSC22D3 TSC22D4 TSEN54 TSHZ2 TSLIG1 TSPAN14 TSPAN5 TSPO TSR3 TSTD1 TTC3 TTC39C TUBA1A TUBA1B TUBA1C TUBA4A TUBB TUBB2A TUBB4B TUFM TUT4 TUT7 TWF2 TXK TXN TXN2 TXNDC12 TXNIP TXNL1 TXNL4A UBA1 UBAC2 UBALD2 UBB UBC UBE2A UBE2B UBE2D2 UBE2E3 UBE2G1 UBE2H UBE2I UBE2K UBE2L3 UBE2L6 UBE2M UBE2N UBE2R2 UBE2S UBE2V1 UBL5 UBL7 UBLCP1 UBR5 UBTF UBXN4 UCP2 UFC1 UFD1 UGCG UGP2 UPF3A UPP1 UQCR10 UQCR11 UQCRC1 UQCRC2 UQCRFS1 UQCRH UQCRQ URM1 USO1 USP15 USP3 USP36 USP4 USP48 UTRN UXT VAMP5 VAMP8 VASP VAV3 VBP1 VCP VDAC1 VIM VMP1 VOPP1 VPS13C VPS26A VPS28 VPS29 VPS37B VPS4B VSIR WAPL WAS WASHC1 WBP1 WDR1 WDR83OS WIPF1 WNK1 WSB1 XBP1 XRN2 XXYLT1 YIPF3 YPEL3 YPEL5 YTHDC2 YTHDF2 YWHAB YWHAE YWHAH YWHAQ YY1 ZAP70 ZBTB10 ZBTB20 ZBTB38 ZC3H12A ZC3H12D ZC3H7A ZC3HAV1 ZFAND2A ZFAND5 ZFAND6 ZFP36 ZFP36L1 ZFP36L2 ZMAT2 ZMYM5 ZNF10 ZNF217 ZNF292 ZNF410 ZNF428 ZNF524 ZNF644 ZNF655 ZNF706 ZNF831 ZNFX1 ZNHIT1 ZNRF1 ZNRF2 ZSWIM6
